Paper: PMC4439153
Source: Rummagene, which extracts columns of genes from supplementary tables. Genes are given as human symbols even where the study used another organism, and not in the table's order.

Column: pone.0127028.s007.xls-Gene_list_2grSAM_B_S_vs_HC_FDR0-Unnamed_0
Caption: relevant in MDSCs or monocyte reprogramming are highlighted. See S3 and S4 Tables, and **S1 File**  SAM analysis between monocytes derived from patients with metastatic breast cancer and sepsis compared to monocytes derived from healthy controls, showing the 343 most differentially expressed genes between breast cancer/sepsis monocytes when compared with healthy control monocytes.Genes are ranked according to significance in the SAM analysis.(XLS)  Click here for additional data file
Genes (250): ACP1, ACSL1, ACTN1, ADCY3, AHR, AKR1B1, ALOX5AP, ALPK1, AMY1B, ANKRD22, ANXA3, AQP9, ARG1, ARL4A, ARL5B, ARPC3, ARRDC3, ASF1B, ATF3, ATP1B3, ATP5PB, ATP8B4, AZU1, B4GALT5, BATF, BCAP29, BCL11A, BCL2A1, BCLAF1, BEX4, BHLHE40, BLOC1S6, BPI, BRIX1, BZW1, C3AR1, C3orf38, C7orf25, C9orf72, CA2, CA4, CACYBP, CAMP, CCL3, CCL3L1, CCL3L3, CCL4L1, CCT6A, CD1C, CD24, CD44, CD69, CD83, CD86, CDKN1A, CEACAM1, CEACAM6, CEACAM8, CEBPE, CHI3L1, CLC, CLEC10A, CLEC2D, CNIH1, COL17A1, CRTAP, CSNK1A1, CST7, CTNNB1, CTSG, CXCL8, CXCR4, CXXC5, CYP4F3, CYSTM1, DACH1, DDIT3, DDX21, DEFA1, DEFA3, DEFA4, DHRS9, DNAJB14, DUSP2, DUSP5, DUSP6, DYSF, E2F2, EAF1, EIF4G2, ELANE, ETNK1, ETS1, ETV3, FADD, FAR2, FBXO38, FCER1A, FEM1B, FNTA, FOSB, FPR2, GFRA2, GOLM2, GPER1, GPR183, GPR84, GRPEL1, GSDMB, HBA1, HBA2, HBB, HBEGF, HES4, HIF1A, HLA-DRB4, HNRNPH1, HP, ID2, IER3, IER5, IFIT3, IFITM1, IL18RAP, IL1B, ILF3, ING3, ITGB1, JUN, KBTBD7, KLF10, KLF11, KLF4, KLF6, KMT2E, LBR, LCN2, LRG1, LTF, LYRM2, MAP3K20, MAP4K1, MATR3, MCL1, MCU, MED23, MFAP1, MIDEAS, MMP25, MMP9, MOAP1, MPEG1, MPO, MS4A3, MS4A4A, MYB, N4BP1, NAAA, NBPF11, NFE2, NKG7, NLRC4, NMD3, NR4A2, NRBF2, NUSAP1, NXT1, OLFM4, OLIG1, OLR1, ORM1, OSM, PGLYRP1, PIM3, PMAIP1, POLR1C, PON2, PPIG, PPP2R2A, PPRC1, PRKRA, PRNP, PRXL2C, PTS, RAB28, RAB33B, RBM14, RETN, RGCC, RGL4, RIPK2, RNASE3, RNASEL, RNF149, RNF24, RPL22, RPLP0, RRM2B, S100A12, S100P, SAMSN1, SBDS, SDF2L1, SF3B1, SGK1, SLC25A24, SLC25A36, SLC26A8, SMAD7, SNURF, SON, SP3, ST8SIA4, STOM, SYNCRIP, TAGAP, TCEA1, TCN1, TDP2, TFF3, TFIP11, TGIF1, TIPARP, TIPE2, TLR1, TLR8, TMEM170A, TMEM70, TNF, TNFAIP3, TNFAIP6, TOMM20, TRA2A, TRMT1L, TSPAN2, UFM1, USP36, VEGFA, VENTX, VNN1, VPS41, WDR43, WDR44, YTHDC1, ZBP1, ZDHHC1, ZFHX3, ZMYM5, ZNF398, ZSWIM4

Column: pone.0127028.s010.xls-Blad1-Unnamed_2
Caption: (B) and patients with sepsis (S; FDR < 0.25). Gene symbols are provided in **S4 File**  List of genes corresponding to the Venn diagram (Fig 4C).Abbreviations: HC; healthy controls, B; metastatic breast cancer, S; sepsis.(XLS)  Click here for additional data file
Genes (188): ABHD10, ACSL1, ACTN1, AKTIP, ALOX5AP, AQP9, ARHGAP25, ASB1, ASF1B, ATP5PB, ATP8B4, BASP1, BAZ1A, BAZ2B, BCL2A1, BEST1, BMP8B, BRD8, BZW1, C11orf68, C3orf38, C7orf25, CAMP, CAPN15, CCL3, CCL3L1, CCL3L3, CCL4L1, CDK5R1, CEBPE, CFLAR, CHD7, CHST15, CNIH1, CNOT4, CRACR2B, CRTAP, CXCL8, CXCR2, CYFIP2, CYP4F3, DCAF10, DDX60L, DENND3, DHFR2, DSC2, ETNK1, EXOC6, EXOSC6, FAM120B, FBXO38, FBXO8, FCGR3B, FCHO2, FEM1B, FFAR2, FHIP1B, FPR2, FRAT2, GCA, GCNT1, GIMAP4, H1-2, H2AC18, HAL, HBA2, HBB, HLA-DRB4, HMGB1, HNRNPH1, HSPA1L, ID2, IER5, IFIT1, IFIT2, IFIT3, IFITM1, IFITM2, IFNAR2, IGF2R, IGLL1, IL16, IP6K1, ISG20, ITGB1, KAT6A, KBTBD7, KIAA0319L, KIF21B, KIZ, KLF11, KLHL8, LDLR, LNPK, LRG1, MARK2, MED23, MERTK, MLX, MMP25, MOAP1, MOSPD2, MX2, MXD1, MYB, N4BP1, NIBAN1, NLRP12, NMD3, NRBF2, ORM1, PADI4, PANX2, PARP3, PARP9, PDE7A, PGGHG, PHF12, PIM3, PLD1, POLR1C, POU2F2, PPP1R10, PPP2R2A, PRXL2C, RAB27A, RAB33B, RBM47, RESF1, RFX4, RHOB, RIPK1, RIPK2, RMI1, RNASEL, RNF24, RNF34, RPLP0, RPS6KA1, SAMD9, SBNO2, SCYL3, SEMA4D, SERTAD2, SIPA1L2, SIRPB1, SLA, SLC16A3, SLC22A15, SLC25A24, SLC25A37, SLC26A8, SLC37A3, SLC45A4, SMAD7, SNURF, SORL1, SP110, SP4, SRPK1, ST8SIA4, SYNJ1, TIPARP, TIPE2, TLR8, TMEM106B, TMEM140, TMEM70, TNF, TNFAIP3, TNFSF10, TOMM20, TRIM21, TRIM25, TRMT1L, TYW2, UGCG, USP10, USP48, VNN1, WDR44, YIPF5, ZBP1, ZDHHC1, ZNF322, ZNF438, ZNF816, ZSCAN32

Column: pone.0127028.s010.xls-Blad1-Unnamed_4
Genes (51): ADGRE1, AHR, AHSA1, ARRDC3, BATF, CACYBP, CLEC10A, COQ8B, DACH1, E2F2, EIF4G2, ETV3, FCER1A, FCGR1A, FOSB, FPR1, GFRA2, GPER1, GPR183, GPR84, GSDMB, GSN, HBEGF, HES4, HNRNPH1, ILF3, ING3, JUN, KLF4, KLF6, LEPR, LYPLA1, MCEMP1, MCL1, MCM6, MT1G, NBPF10, NBPF11, PLAC8, RAB3IP, RBM14, RNASE2, SF3B1, SGK1, SLAMF7, SRSF5, TANK, TCEA1, TFIP11, VENTX, ZSWIM4

Column: pone.0127028.s010.xls-Blad1-Unnamed_6
Genes (90): ADCY3, ALPK1, AMY1B, ANKRD22, ANXA3, ARG1, ARL4A, ARPC3, ATF3, ATP1B3, AZU1, B4GALT5, BCL11A, BHLHE40, BPI, C3AR1, CA4, CCT6A, CD24, CD69, CD83, CEACAM1, CEACAM6, CEACAM8, CHI3L1, CLC, COL17A1, CST7, CTSG, CXCL8, CYSTM1, DDX21, DEFA1, DEFA3, DEFA4, DHRS9, DUSP6, DYSF, ELANE, ETS1, FADD, FAR2, FBXO38, GPR183, HBA1, HP, ID2, IER3, IL18RAP, IL1B, KLF10, LCN2, LTF, MATR3, MCU, MFAP1, MMP9, MPO, MS4A3, MS4A4A, NFE2, NKG7, NLRC4, NR4A2, NUSAP1, OLFM4, OLR1, PGLYRP1, PPIG, PRNP, RETN, RGCC, RGL4, RNASE3, RNF149, RRM2B, S100A12, S100P, SAMSN1, SBDS, SP3, ST8SIA4, STOM, TCN1, TDP2, TFF3, TLR1, TNFAIP6, TSPAN2, ZNF398
